Gene lists read by software from the paper's tables and supplementary files (Rummagene). Names were converted to human gene symbols, whatever the organism studied; row order is not kept.

Genes (30): CC2D1A, CHRNA4, CLN3, CLN8, DENND5A, DEPDC5, DPYD, HCN4, KCNJ10, KCNMA1, MED17, MYO5A, NIPA2, NPRL3, PCCA, POLG, PRICKLE1, SCN10A, SCN1A, SCN2A, SCN8A, SCN9A, SEC24D, SH2B3, STIL, STRADA, SYNJ1, SZT2, UBA5, WARS2
Column: 40246_2022_444_MOESM1_ESM.xlsx-Epilepsy_Pathogenic_variants-Unnamed_8; 40246_2022_Article_444.nxml--Gene_NCBI_Gene_ID
Caption: identified a total of 32 potentially causative pathogenic variants across 30 different genes in 44/**1**  Additional file 1. Supplementary Table S1: outlines additional minor allele frequencies in additional databases and further annotation of these putative pathogenic variants

Genes (100): AARS1, ACYP1, ADGRV1, ADPRS, AFG2A, ALG13, AP3B2, ARHGEF15, ARX, BCKDK, BRAT1, CACNA1A, CACNA1E, CACNA1H, CACNA2D2, CAD, CHD2, CHRNA2, CHRNA4, CLN3, CLN5, CLN8, CNTN2, CPA6, CTSD, DAGLA, DEPDC5, DHX37, DIAPH1, DOCK7, EFHC1, EPM2A, FASN, FRRS1L, GABRA1, GABRA6, GABRB3, GABRD, GNAO1, GOSR2, GRIN2A, GRIN2B, HCN1, HCN4, HNRNPU, IER3IP1, KCNB1, KCNC1, KCNQ2, KCNQ3, KCNT1, KCTD7, KIF1A, LMNB2, LYST, MAST4, MDH2, NEDD4L, NPR2, NUP133, OGDHL, PCDH19, PIGN, PIGQ, PIGT, PLCB1, PNKP, PNPO, POLG, PRDM8, PRICKLE1, PRICKLE2, QARS1, RBFOX3, RBSN, RELN, RTTN, RYR3, SCARB2, SCN1A, SCN1B, SCN2A, SCN8A, SCN9A, SCNM1, SIK1, SLC13A5, SNX27, SPTAN1, SRPX2, STRADA, SYNJ1, SZT2, TPP1, TUBGCP6, UBR4, VARS1, WARS2, WWOX, ZCCHC8
Column: 40246_2022_444_MOESM2_ESM.xlsx-Epilepsy_Uncertain_variants-Unnamed_9
Caption: clinical significance to date for association of such variants with epilepsy-related phenotypes. We identified **2**  Additional file 2. Supplementary Table S2: identified 232 variants of unknown significance across 101 different genes in 133/144 (92%) subjects

Paper: PMC9764464
